Gene lists read by software from the paper's tables and supplementary files (Rummagene). Names were converted to human gene symbols, whatever the organism studied; row order is not kept.

Genes (13): CAVIN2, DPYSL5, FGF10, GABRG2, HOXC6, ITGA7, KDM2B, MARCKS, QRFP, RAP2B, SMYD2, SYT5, TPM1
Column: fgene-10-00870.nxml--Gene_symbol
Caption: 0.07 toward overlap with genes involved in the Wnt/β-catenin pathway in the anterior thalamus (**Table 4**)  Thirteen genes overlapping between treatment-related gene list and genes selected by Wisniewska et al. (2012)DPYSL5FGF10GABRG2HOXC6ITGA7KDM2BMARCKSQRFPRAP2BSDPRSMYD2SYT5TPM1

Paper: PMC6760033
